Paper: PMC9352848
Source: Rummagene, which extracts columns of genes from supplementary tables. Genes are given as human symbols even where the study used another organism, and not in the table's order.

Column: 12672_2022_Article_529.nxml--SIRTs
Caption: The 22 eligible articles were published between 20**1**  Characteristics of the studies included in the meta-analysisSIRT1SIRT2SIRT3SIRT4SIRT5SIRT6SIRT7
Genes (7): SIRT1, SIRT2, SIRT3, SIRT4, SIRT5, SIRT6, SIRT7

Column: 12672_2022_529_MOESM1_ESM.xlsx-Sheet1-SIRT_type
Caption: analysed during this study are included in this published article and its Additional file **1**  Additional file 1. Raw data
Genes (6): SIRT1, SIRT2, SIRT3, SIRT4, SIRT5, SIRT7
